Paper: PMC11492724
Gene lists read by software from the paper's tables and supplementary files (Rummagene). Names were converted to human gene symbols, whatever the organism studied; row order is not kept.

Column: v1.xml-Table_2-Target
Genes (6): AHR IL15 IL18 IL2 TIGIT TLR7
